Paper: PMC12067716
Source: Rummagene, which extracts columns of genes from supplementary tables. Genes are given as human symbols even where the study used another organism, and not in the table's order.

Column: 12915_2025_2233_MOESM4_ESM.xlsx-Sheet1-Unnamed_5
Genes (1527): AACS, AAGAB, ABCA3, ABCB10, ABCB9, ABCC1, ABCC4, ABCC5, ABHD2, ABHD3, ABL1, ACADM, ACER2, ACIN1, ACOT7, ACOT9, ACSF3, ACTR8, ACVR2A, ADAMTS14, ADARB1, ADCY7, ADCY9, ADGRB3, ADGRE2, ADGRV1, ADPGK, AFF4, AFG2A, AFG3L2, AGAP1, AGO1, AGO2, AGO3, AGPAT4, AGTPBP1, AKAP10, AKNA, AKR1A1, AKT2, ALDH18A1, ALDH1A2, ALDH9A1, AMBRA1, AMD1, AMFR, AMMECR1L, ANK1, ANK3, ANKFY1, ANKMY1, ANKRD11, ANKRD13C, ANKRD27, ANKS1A, ANKS3, ANKS6, ANO10, ANP32B, ANP32E, AOPEP, AP2B1, AP3B1, AP3D1, APAF1, APBB2, APLP2, APOOL, AQR, ARFGEF2, ARHGAP10, ARHGAP12, ARHGAP17, ARHGAP39, ARHGEF12, ARHGEF19, ARID1A, ARID1B, ARID2, ARIH2, ARL1, ARL13B, ARL8B, ASAP1, ASCC1, ASCC3, ASF1B, ASH1L, ASH2L, ATAD1, ATAD2, ATF6, ATG10, ATG4B, ATG7, ATL3, ATM, ATP11B, ATP13A1, ATP23, ATP2A2, ATP2A3, ATP2B1, ATP2C1, ATP5F1C, ATP6V0A1, ATP6V1A, ATP6V1H, ATP9B, ATXN10, ATXN2, AURKA, AURKB, AXIN1, AZIN1, B3GALNT2, BACH1, BANP, BARD1, BAZ1A, BAZ2A, BBS9, BCAS3, BCAT1, BCL2L13, BCR, BICD1, BIRC2, BIRC6, BLMH, BLTP3A, BLVRB, BMAL2, BMP2K, BMPR2, BNIP3L, BPTF, BRAT1, BRCA1, BRD1, BRF1, BRIP1, BRWD1, BRWD3, BTAF1, BUB1, BZW2, C19orf47, C1RL, C21orf58, C2CD5, C6orf89, CA8, CAB39, CABIN1, CACTIN, CAMLG, CAMSAP1, CAMTA1, CAND2, CANX, CAPN7, CARM1, CASP2, CASP8AP2, CBFA2T2, CBFA2T3, CBFB, CBL, CC2D1A, CCDC126, CCDC134, CCDC138, CCDC47, CCDC57, CCDC62, CCDC7, CCDC88A, CCDC88C, CCDC9, CCDC91, CCNB1, CCNF, CCNT2, CCSER2, CCT2, CCT3, CCZ1B, CD58, CDC25A, CDC25C, CDC42, CDC42BPA, CDC42BPB, CDCA7, CDK13, CDK17, CDK5RAP2, CDK8, CDKAL1, CDS2, CELF2, CENPA, CENPI, CENPL, CEP128, CEP192, CEP350, CEP57, CEP70, CEP72, CEP78, CEP85, CEP95, CERCAM, CERT1, CES2, CFAP251, CFAP97, CHAF1A, CHAF1B, CHCHD6, CHD2, CHD8, CHD9, CHEK1, CHEK2, CHFR, CHID1, CHPT1, CHSY1, CIRBP, CIT, CKAP5, CLASP1, CLASP2, CLCN6, CLCN7, CLEC16A, CLIC2, CLINT1, CLK1, CLNS1A, CLSPN, CLTCL1, CMPK1, CMTM3, CMTM4, CMTR1, CNIH4, CNKSR3, CNOT1, CNOT10, CNOT2, CNOT6, CNOT6L, CNST, CNTROB, COA1, COCH, COG3, COG7, COL15A1, COL23A1, COLGALT1, COMMD1, COMMD9, COP1, COPG1, COPG2, COPS4, COQ8A, COQ9, CORO1C, COX5A, CPD, CPEB3, CPED1, CPPED1, CPQ, CPT1A, CREBBP, CREG1, CRIM1, CRKL, CRLF3, CRPPA, CRY2, CS, CSDE1, CSNK1G3, CSPP1, CTBP1, CTC1, CTCF, CTNNA1, CTNNBIP1, CTPS1, CUL1, CUL3, CUX1, DAG1, DAGLB, DAP3, DARS1, DBP, DBT, DCAF1, DCAF15, DCAF17, DCAF6, DCTD, DCUN1D4, DDB1, DDB2, DDI2, DDX46, DDX55, DDX6, DECR1, DEF6, DENND1A, DENND1B, DENND4A, DENND4C, DEUP1, DFFA, DFFB, DGCR2, DGKD, DGLUCY, DHDDS, DHTKD1, DHX30, DHX34, DHX37, DHX8, DIAPH1, DIP2A, DIS3L2, DLG1, DLG5, DNA2, DNAAF5, DNAH8, DNAI4, DNAJB12, DNAJC1, DNAJC6, DNAJC7, DNASE1, DNASE1L1, DNASE2, DNM1L, DNM2, DNMT1, DNMT3B, DOCK11, DOCK6, DOCK8, DOP1A, DOP1B, DOT1L, DPH7, DPP3, DPP8, DST, DSTYK, DTL, DYM, DYNC1H1, DYNC1LI2, DYNC2I1, DYNC2LI1, DYRK1A, ECSIT, EDC3, EDEM3, EEF1AKMT1, EEF2, EEF2K, EEFSEC, EEPD1, EFR3A, EHD1, EHMT1, EIF2B3, EIF3A, EIF3B, EIF3D, EIF3E, EIF3H, EIF3I, EIF3M, ELF2, ELMOD3, ELP2, ELP6, EMSY, EP300, EPB41, EPHB4, EPS15, ERBB2, ERBIN, ERC1, ERCC6L2, ERI3, ERICH1, ERMP1, ERP44, ESCO1, ESPL1, ESRRB, ESYT2, ETF1, ETFA, ETHE1, ETNK1, EVL, EXOC2, EXOC3L2, EXOC6, EXOC6B, EXOG, EXOSC10, EXOSC9, EYA3, EZH1, EZH2, FAF1, FAM114A2, FAM117A, FAM120A, FAM135A, FAM13B, FAM178B, FAM20B, FANCA, FANCB, FANCD2, FANCI, FANCL, FANCM, FARP2, FARS2, FARSA, FASTKD1, FBRSL1, FBXL13, FBXL17, FBXL20, FBXO11, FBXO4, FBXO7, FBXW2, FBXW4, FBXW8, FCHO2, FCHSD2, FCSK, FDFT1, FER, FGD4, FGD6, FGGY, FKBP8, FMNL2, FNDC3B, FOSL1, FOXJ3, FOXK2, FOXRED1, FRRS1, FRYL, FSCN1, FSTL5, FTO, FUT8, G3BP1, GABRA3, GAK, GALK2, GALNT7, GANAB, GAPVD1, GARRE1, GAS2, GATA1, GATAD2A, GCAT, GCLM, GCN1, GDAP2, GDI2, GFPT1, GGA2, GGA3, GLB1, GLE1, GLG1, GLRX3, GLS, GMDS, GMIP, GMPS, GNAI2, GNAI3, GNB1, GNB1L, GNL2, GNPTAB, GOLM1, GOLPH3, GON4L, GOT2, GPATCH2L, GPBP1, GPBP1L1, GPD2, GPN3, GPSM1, GRAMD1A, GRAMD4, GRB10, GRB2, GRHPR, GRIN2D, GSDME, GSE1, GSK3B, GTF3C5, GTPBP4, GUSB, GYG2, HACE1, HADHA, HADHB, HAT1, HBS1L, HDAC1, HDAC4, HDAC5, HDHD5, HEATR5B, HECTD1, HECTD2, HECTD4, HERC2, HERC4, HERPUD1, HIBADH, HIF1A, HIKESHI, HINFP, HIP1, HIPK3, HK1, HMGA1, HMGCL, HMGCS1, HMGXB3, HNRNPC, HNRNPLL, HNRNPUL1, HOMER1, HOOK3, HP1BP3, HPRT1, HPS4, HPS5, HROB, HSDL2, HSP90AB1, HSPA4, HSPA9, HTT, HUWE1, HYCC2, IARS1, IARS2, IBTK, ICA1, ICMT, IDE, IFNGR2, IGF1R, IGF2BP1, IGF2BP2, IGF2R, IGSF1, IKBKB, IL16, IL27RA, ILF2, ILKAP, ILRUN, INPP5B, INSIG1, INTS12, INTS2, INTS4, INVS, IP6K2, IPO11, IPO7, IPO9, IQGAP1, IRAK2, ITCH, ITGAM, ITPKC, ITPR1, JADE1, KANK2, KATNA1, KATNAL1, KCNH2, KCTD20, KCTD3, KDM1B, KDM3B, KDM4B, KDM4C, KDM8, KEAP1, KHDC4, KHDRBS1, KIAA0232, KIAA1958, KIDINS220, KIF15, KIF23, KIF24, KIF2C, KLHDC10, KLHDC4, KLHL20, KLHL21, KLHL27, KLHL5, KLHL8, KMT2B, KMT2C, KMT2E, KMT5C, KNTC1, KPNA5, KPNB1, KREMEN1, LAMA5, LAPTM4B, LARP4, LARP4B, LATS1, LCLAT1, LCORL, LDAH, LDHA, LDLR, LDLRAD3, LDLRAP1, LEPROTL1, LETMD1, LHPP, LIFR, LIG1, LIMK2, LMBR1, LMBR1L, LMF1, LMNB2, LNPK, LONP1, LONP2, LRBA, LRP5, LRP6, LRPPRC, LSM14A, LSR, LTN1, LUC7L, LYN, LZIC, MACF1, MACROH2A1, MADD, MAGI3, MAN2A1, MAN2B2, MANBA, MAP2K1, MAP3K1, MAP3K14, MAP3K5, MAP4, MAP4K3, MAPK1, MAPK8, MAPK9, MAPKAP1, MARK4, MAST2, MAST3, MAT1A, MAT2B, MBNL1, MBOAT2, MCCC1, MCM3, MCM3AP, MCM6, MCU, MDM2, MDN1, ME1, MED13, MED13L, MED15, MEGF8, MEIOB, METTL3, METTL6, METTL8, MFN2, MFSD11, MFSD8, MGA, MGAT5, MGRN1, MIB1, MICU1, MIDEAS, MIER2, MIGA1, MIMS1, MINDY3, MKLN1, MKRN2, MLH1, MLH3, MLLT10, MOB1A, MOB1B, MOCOS, MON2, MORC3, MPHOSPH8, MPND, MPP1, MPZL1, MRAP2, MRE11, MROH1, MRPL2, MRPL39, MRPL4, MRPS35, MRRF, MRS2, MRTFA, MTA3, MTARC2, MTF2, MTFR1, MTHFD1L, MTHFR, MTMR3, MTMR8, MTO1, MTOR, MTR, MTRF1, MVK, MVP, MYBL2, MYLK3, MYO16, MYO18B, MYO19, MYO1D, MYO9B, N4BP2, N4BP2L2, NAA15, NAA35, NACC2, NAGPA, NANS, NARS2, NASP, NBAS, NCAPD2, NCAPG2, NCAPH, NCKAP1, NCLN, NCOA2, NCOA4, NCOR1, NCS1, NDST1, NDUFA10, NDUFB2, NDUFS1, NDUFV1, NECTIN2, NEK1, NEK7, NEK9, NELFB, NETO2, NEURL4, NF1, NF2, NFATC1, NFATC2, NFATC3, NFIA, NFIC, NFIX, NFX1, NFXL1, NGLY1, NIPBL, NIPSNAP3A, NKAP, NLE1, NLK, NME4, NMNAT1, NMRAL1, NNT, NOD1, NOL4L, NOL9, NOM1, NPAT, NPHP4, NPLOC4, NPRL3, NQO1, NQO2, NR1H3, NR2C1, NR2C2, NR6A1, NRDC, NRF1, NSD1, NSD2, NUCB1, NUP107, NUP133, NUP153, NUP155, NUP160, NUP188, NUP205, NUP35, NUP43, NUP54, NUP98, OAT, OGDH, OGG1, ORC1, ORC4, OSBPL2, OSBPL8, OTULIN, OXNAD1, P4HB, PABPC1, PABPC1L, PACS2, PACSIN2, PAFAH1B2, PAK2, PALB2, PALM, PANK2, PAPOLA, PAPPA, PAPSS1, PARD3, PARD3B, PARP4, PASK, PAXIP1, PBX4, PCM1, PCMTD1, PCNT, PCSK6, PCSK9, PDCD11, PDE3B, PDE8A, PDHX, PDIA4, PDK1, PDLIM5, PDS5A, PDS5B, PEPD, PER2, PEX6, PFAS, PFKFB4, PFKP, PGS1, PHC3, PHF12, PHF13, PHF20, PHF7, PHIP, PHKB, PHLPP2, PHRF1, PI4KA, PIAS1, PIBF1, PICALM, PIF1, PIGB, PIGF, PIK3CA, PIK3CB, PIKFYVE, PIP5K1C, PKN1, PKN2, PLA2G4A, PLAUR, PLEKHA4, PLEKHH2, PLEKHM2, PLPBP, PLXNA1, PMS1, POC1A, POC1B, POFUT3, POLD1, POLE2, POLI, POLL, POLQ, POLR1A, POLR1E, POLR2A, POLR3A, POM121, PPA2, PPFIA1, PPFIA3, PPM1D, PPM1F, PPOX, PPP1R21, PPP2R2D, PPP2R5A, PPP2R5C, PPP3CC, PPP4R1, PPP5C, PPP6R2, PPP6R3, PRDM4, PRELID2, PRKAR1B, PRKCA, PRKCB, PRKCI, PRKDC, PRMT2, PRMT5, PRMT9, PROSER2, PRPF6, PRPSAP1, PRR14L, PRRC2B, PRRC2C, PRTFDC1, PRUNE1, PSEN1, PSMA7, PSMB1, PSMB5, PSMC3, PSMD14, PSMD5, PSME4, PSMG2, PSPC1, PTAR1, PTBP3, PTCD2, PTDSS1, PTK2, PTK7, PTPN12, PTPN14, PTPN4, PTPRA, PTTG1IP, PUM1, PUS10, PUS7, QDPR, QKI, QRICH2, QSER1, QSOX2, R3HCC1L, R3HDM1, RAB11FIP3, RAB23, RAB3GAP2, RAB6A, RAB7A, RABEPK, RABGAP1L, RACGAP1, RAD51, RAD51B, RALBP1, RANBP1, RANBP9, RANGAP1, RAP1GDS1, RAPGEF1, RAPGEF2, RAPGEF5, RARS1, RASA3, RAVER2, RBBP8, RBL1, RBM23, RBM33, RBM39, RBM41, RBM5, RBM6, RC3H1, RCC1L, RCC2, RCL1, RDX, RECQL4, RECQL5, REPS1, RERE, REV1, REXO4, RFWD3, RGS10, RHAG, RHBDD1, RHOBTB3, RICTOR, RIPK1, RIPOR3, RLF, RMC1, RMDN3, RMND5A, RNASEH2B, RNF10, RNF114, RNF121, RNF126, RNF13, RNF149, RNF169, RNF19B, RNF216, RNF217, RNF4, RNF40, RNF41, RNFT2, RNGTT, RNPEP, ROBO2, ROR2, RPA1, RPAP2, RPN1, RPN2, RPRD1B, RPS5, RPS6KA1, RPS6KC1, RPTOR, RPUSD2, RRM2, RRP12, RRP36, RSBN1, RSF1, RSRC1, RTF2, RTN4, RUFY3, RUNX1, RUSC2, SAFB, SAMD11, SAMD8, SAP130, SART3, SAV1, SCAF8, SCAMP1, SCAP, SCARF1, SCCPDH, SCIN, SCMH1, SCP2, SCYL2, SDHB, SEC11A, SEC24A, SEC24B, SEC31A, SEC63, SEL1L3, SELENOI, SEMA4B, SEMA4C, SENP6, SEPSECS, SEPTIN9, SERINC3, SERINC5, SERPINB1, SESN2, SETD2, SETD3, SETDB1, SETDB2, SF3B3, SFMBT2, SFXN5, SGSH, SHCBP1, SHKBP1, SHMT1, SHPRH, SHQ1, SIK3, SIN3A, SIN3B, SIPA1L1, SIRAL2, SIRT5, SLC11A2, SLC12A9, SLC15A4, SLC23A2, SLC25A16, SLC25A23, SLC25A24, SLC26A11, SLC27A4, SLC27A6, SLC30A7, SLC31A1, SLC37A3, SLC38A1, SLC38A10, SLC38A7, SLC39A11, SLC39A8, SLC3A2, SLC43A1, SLC60A2, SLC6A6, SLC71A2, SLC7A6, SLC8B1, SLC9A6, SLC9A8, SLX4IP, SMAD2, SMAD5, SMARCA5, SMARCC1, SMG6, SMU1, SMYD3, SNAP47, SND1, SNRPD1, SNX13, SNX14, SNX25, SNX27, SNX5, SNX6, SNX9, SOAT1, SOCS7, SON, SORT1, SOX6, SP100, SP140L, SPAG9, SPEG, SPEN, SPG11, SPG21, SPG7, SPIDR, SPPL2A, SPPL3, SQLE, SQSTM1, SRBD1, SRD5A3, SREBF2, SRPK1, SRPK2, SSH2, ST3GAL2, ST8SIA4, STAR, STAT3, STAT5A, STIL, STIM1, STK3, STK36, STK40, STT3B, STX2, STX6, STXBP4, STXBP5, SUCLG2, SUCO, SUGCT, SUMF1, SUN1, SUPT3H, SUSD1, SUZ12, SWT1, SYMPK, SYNJ2, SYPL1, SZT2, TACC3, TAF1C, TAF4B, TAF6L, TANC1, TANGO2, TANK, TARBP1, TASOR2, TAX1BP1, TBC1D1, TBC1D12, TBC1D14, TBC1D22B, TBC1D31, TBC1D5, TBC1D7, TBCD, TBCK, TCF25, TDRD3, TEAD1, TENM1, TENT2, TENT4A, TERF2, TERT, TEX2, TFIP11, TFRC, THADA, THAP4, THUMPD3, TICRR, TIMELESS, TIMMDC1, TIPARP, TM7SF3, TMC6, TMCC1, TMED2, TMEM109, TMEM116, TMEM120B, TMEM128, TMEM135, TMEM138, TMEM181, TMEM245, TMEM268, TMEM38A, TMEM38B, TMEM39B, TMEM50A, TMEM59, TMEM94, TMX4, TNKS2, TNNT1, TNPO1, TNPO2, TNPO3, TNRC18, TNRC6B, TOLLIP, TOP2A, TOP6BL, TOPBP1, TOR3A, TP53BP2, TPCN1, TPP2, TPST2, TPX2, TRAF2, TRAF3, TRAF5, TRAK1, TRAP1, TRAPPC10, TRAPPC9, TRIM33, TRIM35, TRIO, TRMT11, TRMT2B, TRNT1, TRPC1, TRPC4AP, TRPM4, TRPM7, TRRAP, TSN, TSNARE1, TSPAN14, TTBK2, TTC13, TTC28, TTC7A, TTC7B, TTL, TUBGCP4, TULP4, TUSC3, TUT4, TXLNA, TXNL4B, TYW1, UBA2, UBA6, UBAC1, UBAC2, UBAP2, UBAP2L, UBE2D2, UBE2G1, UBE2J2, UBE3A, UBE3B, UBE3C, UBE3D, UBE4B, UBP1, UBQLN1, UBR1, UBR2, UBR3, UBR4, UBR5, UBXN2A, UBXN4, UCK2, UGGT1, UGP2, UHRF1, UHRF2, UIMC1, UNC13D, UPF2, UQCRC2, UQCRH, URI1, USP13, USP14, USP22, USP25, USP31, USP32, USP33, USP34, USP4, USP45, USP48, USP54, USP6NL, UTP14A, UTP18, UTRN, UVRAG, UXS1, VAMP3, VANGL1, VAPA, VASP, VCL, VDAC3, VIRMA, VMP1, VPS13A, VPS13B, VPS13D, VPS35, VPS50, VPS53, VPS72, VWA8, WAC, WDHD1, WDPCP, WDR20, WDR33, WDR37, WDR4, WDR41, WDR47, WDR5, WDR62, WDR7, WDR70, WDR74, WDR83, WDSUB1, WHRN, WSB1, WWP2, XIRP2, XPO1, XPO5, XPO6, XPR1, XRCC4, XRCC6, XRN1, XRN2, XYLB, YAF2, YARS1, YEATS2, YIPF4, YIPF6, YME1L1, YWHAE, YY1AP1, ZBTB11, ZBTB24, ZBTB40, ZBTB41, ZBTB44, ZBTB46, ZBTB49, ZC3H14, ZC3H7B, ZC3HAV1, ZC3HC1, ZCCHC4, ZDHHC20, ZDHHC3, ZDHHC4, ZEB1, ZER1, ZFAND4, ZFAND6, ZFC3H1, ZFPM1, ZFPM2, ZFTRAF1, ZFX, ZFYVE26, ZFYVE28, ZKSCAN1, ZMYM1, ZMYM4, ZMYM5, ZMYND8, ZNF169, ZNF236, ZNF292, ZNF3, ZNF337, ZNF341, ZNF444, ZNF451, ZNF484, ZNF510, ZNF562, ZNF567, ZNF608, ZNF652, ZNF736, ZNF81, ZNFX1, ZRANB3, ZSWIM4, ZSWIM5, ZSWIM6, ZYG11A, ZZEF1

Column: 12915_2025_2233_MOESM7_ESM.xlsx-Sheet1-Unnamed_4
Genes (41): ASH1L, ATAD1, ATF6, CBFA2T3, CBFB, CBL, CCDC134, CCT2, CPED1, DARS1, DLG1, EEF2K, EEFSEC, EHMT1, ELF2, FBXW4, GAK, GNAI2, GNAI3, GRB10, KCTD3, LNPK, MEGF8, MYO19, NFATC3, NRDC, NUP35, PDS5B, PRKCB, PSMD5, RAB6A, RTN4, SAMD11, SLC31A1, SNX27, SPPL3, SUMF1, THADA, TRMT2B, ZC3HAV1, ZDHHC4

Column: 12915_2025_2233_MOESM7_ESM.xlsx-Sheet1-Unnamed_5
Genes (42): ASH1L, ATAD1, ATF6, CBFA2T3, CBFB, CBL, CCDC134, CCT2, CPED1, DARS1, DLG1, EEF2K, EEFSEC, EHMT1, ELF2, FBXW4, GAK, GNAI2, GNAI3, GRB10, KCTD3, LNPK, MARCHF3, MEGF8, MYO19, NFATC3, NRDC, NUP35, PDS5B, PRKCB, PSMD5, RAB6A, RTN4, SAMD11, SLC31A1, SNX27, SPPL3, SUMF1, THADA, TRMT2B, ZC3HAV1, ZDHHC4

Column: 12915_2025_2233_MOESM8_ESM.xlsx-Sheet1-Unnamed_3
Genes (7): CCND2, FGFR1, FLT4, KIT, RAC3, SOX4, TET1
